Paper: PMC11200942
Gene lists read by software from the paper's tables and supplementary files (Rummagene). Names were converted to human gene symbols, whatever the organism studied; row order is not kept.

Column: antioxidants-13-00649.nxml-Table_1-Disease
Genes (11): AR, ATN1, ATXN1, ATXN3, ATXN7, CACNA1A, FXN, HTT, PPP2R2B, TBP, TWNK

Column: antioxidants-13-00649.nxml-Table_1-Gene
Genes (12): AR, ATN1, ATXN1, ATXN2, ATXN3, ATXN7, CACNA1A, FMR1, FXN, HTT, PPP2R2B, TBP

Column: antioxidants-13-00649.nxml-Table_2-Disease
Genes (7): AR, ATXN1, ATXN3, ATXN7, FXN, HTT, TBP
